Gene lists read by software from the paper's tables and supplementary files (Rummagene). Names were converted to human gene symbols, whatever the organism studied; row order is not kept.

Genes (48): ADGRG7, ADM5, ANO5, ASCC2, B3GALT6, BAP1, BMP5, C16orf46, C5AR2, CCDC134, CCDC172, CCDC3, CD83, CEMIP2, CITED1, CMTM6, DNAJA2, ELOVL4, ESM1, FAABTP, FAM43A, FOSL2, GCLC, KLHL21, MAP3K9, MIEF2, MMRN1, MTFR2, PLEKHM3, PTH2R, SAXO6, SH2D6, SLC31A2, SORT1, STK3, SULT1E1, TFRC, TMEM163, TMEM204, TMEM267, TNFRSF11B, TNNC1, TRIM63, TTC9, UBE2C, UGT1A6, ZFYVE27, ZSWIM4
Column: 12864_2017_4084_MOESM6_ESM.xlsx-Figure_4-Unnamed_1

Genes (34): AOC1, ATP2A3, CCNF, CLCN1, CSRNP3, CYP17A1, DCHS2, DEPP1, ELL2, FAM110B, FKRP, FREM2, FZD5, GINS4, HACD3, HJURP, HNF4A, KIF5C, MRC2, MT-ND2, NFIL3, NT5E, PCLAF, PCSK1N, PDSS1, PFKFB4, PLK1, RASEF, SLC11A2, TBL2, TMEM65, TPBG, TRPC4, XK
Column: 12864_2017_4084_MOESM6_ESM.xlsx-Figure_4-Unnamed_2

Genes (330): ABHD1, ABRACL, ACKR2, ACSL4, ACTA1, ACTC1, ADAMTS5, ADGRL4, ADORA2A, ADRA2A, AFP, ALDOB, ALKAL1, ALOXE3, ANKRD1, ANKRD66, ANO2, ANXA2, AP1B1, APBB1IP, APLP1, AREG, ARHGAP15, ARMH4, ASPHD1, ATP13A4, ATP2B1, BAIAP2L1, BCL2A1, BDKRB2, BIRC3, C10orf90, C1orf21, CA12, CACNA1B, CACNG2, CAPG, CAPN14, CCKBR, CCL13, CCL20, CCL3, CCNYL1, CCR7, CD300E, CD55, CD70, CDC20, CDC42EP3, CDCP1, CDH20, CDKN1A, CDO1, CEACAM20, CFAP263, CFL2, CHMP4B, CHRM4, CHRNA6, CIBAR2, CIDEC, CKAP2L, CKB, CLCF1, CLEC5A, CLEC7A, CLIC2, CLIC4, CLMP, COL8A1, CSF1, CSF2RA, CXCL8, CYB5R2, CYLD, CYP27B1, CYSLTR2, DAPP1, DCLK1, DGKG, DMP1, DOP1B, DPYS, DRC10, DUSP18, DUSP6, ELOVL1, EMB, EREG, ERP27, EVA1C, FAM110A, FANK1, FAP, FATE1, FGL2, FITM2, FLVCR2, FOSL1, FSTL3, GALNT17, GCH1, GDAP1L1, GFI1, GFRA1, GPR161, GPR3, GPR55, GPRC5A, GZMB, HAO1, HAPLN3, HAS2, HAVCR1, HCN1, HFM1, HIVEP3, HK2, HMGA1, HPCAL4, HR, HRH2, IFRD1, IGSF1, IL15RA, IL19, IL1R2, IL1RN, IL23A, IL2RA, IL33R, IL36G, INA, INHBA, IRS2, ITGA2, ITGA5, ITGAE, ITPKC, JPH1, KCNH1, KCNH4, KRT17, LAMC2, LBH, LMCD1, LRRC8B, LSM5, LTB4R, LYZ, MAGEB18, MAGOHB, MAL2, MALL, MAMLD1, MAPKAPK3, MCEMP1, MELK, METRNL, METTL1, MFSD2A, MICAL2, MLLT11, MMP1, MMP12, MOV10L1, MRAP, MRPL17, MSX2, MYLK, MYO1E, MYO3A, MYOF, NEK2, NETO2, NEURL3, NGEF, NIPAL2, NIPAL4, NLRP1, NOPCHAP1, NPAS4, NRG1, NRIP3, NTM, NUP210, NWD1, NXPH3, P2RY12, P2RY13, P2RY2, PAPPA, PAQR5, PCSK2, PDE10A, PDE4B, PDE4D, PDLIM5, PELI2, PFKFB3, PHLDA1, PHYHIPL, PIP, PITPNC1, PKIB, PLAC1, PLAUR, PLBD1, PLEK, PLEKHA7, PMP22, PPP1R1A, PROCR, PTGES, PTGIS, PTPN12, PTPN22, PTPN5, PTPRN, PVR, RANGRF, RAP1GAP2, RAP2A, RASGEF1A, RASL10B, REEP1, RELL2, RND1, RPL22L1, RRM2, S100A2, SACS, SAMSN1, SATB2, SDC1, SDC4, SEMA3D, SERINC2, SERPINB10, SERPINE1, SH2D5, SHANK1, SHISAL1, SIN3B, SLA, SLAMF6, SLAMF8, SLC16A12, SLC16A6, SLC1A4, SLC20A1, SLC25A37, SLC26A2, SLC2A1, SLC41A2, SLC44A3, SLC46A2, SLC4A10, SLC7A1, SLC7A5, SMAD7, SMOX, SMTN, SNAP25, SNCAIP, SNRPF, SNX10, SNX30, SOD2, SOST, SPINK5, SRC, SRGN, STAC2, STIM1, STK38L, SYPL2, SYT16, SYT5, SYT6, SYTL2, TAFA4, TAGAP, TAGLN, TCF23, TEAD4, TET3, TF, TFAP2C, TGM2, TGM3, THRB, TIAM2, TIGIT, TIMP3, TJP2, TKT, TLL1, TMEM156, TMOD1, TNC, TNFAIP6, TNFRSF12A, TNFRSF9, TNFSF9, TNIK, TOPAZ1, TPM1, TPM2, TPM4, TREM1, TREML2, TTLL6, TUB, TUBA4A, TUBB2B, TUBB3, UMOD, UNC45B, UPB1, USP2, VCL, VEPH1, WNT1, WNT2, WNT4, WNT7A, YOD1, ZNF114, ZPR1
Column: 12864_2017_4084_MOESM6_ESM.xlsx-Figure_4-Upregulated_genes

Genes (17): ADGRG7, BMP5, C16orf46, CCDC172, CCDC3, CCNF, ESM1, MMRN1, MTFR2, PCLAF, PFKFB4, PTH2R, SULT1E1, TMEM163, TNNC1, UBE2C, UGT1A6
Column: 12864_2017_4084_MOESM6_ESM.xlsx-Figure_4-Unnamed_5

Genes (186): ABCC3, ADAMTS7, ADAMTSL2, AEBP1, AGBL3, AKAP4, ALAD, ALG12, ANGPTL4, ANTXR2, APBA2, ARSD, ASB5, ASPM, ATP7B, B3GNT7, BCAS1, BGN, BMPR1B, C11orf91, C1GALT1, C1orf116, C8A, CACNA1G, CAPS, CCDC102B, CCDC110, CCDC141, CCL25, CCN5, CD2, CD248, CD99, CDC42EP1, CDH13, CDH16, CERCAM, CFAP70, CHST14, CITED2, CNTFR, CNTN2, CNTN5, COL1A1, COX6A2, CRB1, CSRP2, CYTL1, DDIT4L, DDX60, DERL3, DHRS3, DISP3, DNAH5, DNAJC22, DNASE1, DPH7, ECE1, ELF3, EMID1, ENGASE, ENOX1, EPB41L4A, EPHX3, EXD1, EXTL1, FADS2, FADS6, FAM13A, FASLG, FBLN2, FER1L6, FOS, FREM2, FSD1, FYB1, GAMT, GLYAT, GPIHBP1, GZMA, GZMK, H2BC18, HOXB8, HPN, HYDIN, IER2, IGFBPL1, INSL3, INSYN1, IRF7, ISG15, ISLR, ITGAD, JUN, JUND, KANK4, KCNF1, KIAA1210, KLHL38, LCN8, LGALS3BP, LIPC, LRP5, LRRC4C, LTBP4, MAP6, MAPK15, MED15, MEGF6, MGAT4C, MIOX, MLIP, MMP9, MRC2, MX1, MYC, MYRFL, NPB, NUAK2, OASL, PALM3, PAMR1, PARG, PCED1B, PFKL, PGAP1, PIM2, PLD3, PLPP7, PPBP, PRELP, PRKAA2, PRMT2IP, PROSER2, RAB30, RAB42, RAD21L1, RASD2, RDH16, ROBO4, RUNX2, SBK2, SCN2A, SCPEP1, SCUBE1, SGCA, SHISA7, SIDT1, SLC13A5, SLC22A6, SLC29A4, SLC30A2, SLC38A10, SLC7A4, SLX4, SNPH, SNTB1, SPOCK2, SPON1, SREBF1, SSTR1, SULT1C2, TANGO2, TESK2, TET1, TKFC, TLR5, TM7SF2, TMEM143, TMEM205, TMEM215, TMEM45A, TMEM61, TOB1, TRIM46, TSPAN32, TYW2, VAT1L, WDFY4, WDR86, WFIKKN2, XAF1, XK, ZNF358, ZNF575, ZNF821
Column: 12864_2017_4084_MOESM6_ESM.xlsx-Figure_4-Downregulated_genes

Genes (15): ADM5, ANO5, C5AR2, CEMIP2, CITED1, KLHL21, MAP3K9, SH2D6, SLC11A2, SLC31A2, TBL2, TNFRSF11B, TRIM63, TTC9, ZSWIM4
Column: 12864_2017_4084_MOESM6_ESM.xlsx-Figure_4-Unnamed_9

Genes (15): ATP2A3, CLCN1, CSRNP3, DCHS2, DEPP1, ELL2, FZD5, HNF4A, KIF5C, NFIL3, PCSK1N, RASEF, TMEM65, TPBG, TRPC4
Column: 12864_2017_4084_MOESM6_ESM.xlsx-Figure_4-Unnamed_10

Genes (698): AASDHPPT, ABCF1, ABCG2, ABHD1, ABHD8, ABRACL, ABT1, ACER3, ACKR2, ACSL3, ACSL4, ACSL5, ACTA1, ACTC1, ACTR2, ADAMTS5, ADAMTS9, ADGRL4, ADORA2A, ADRA2A, AFP, AGFG1, AGO2, AGPAT5, AIDA, ALCAM, ALDOB, ALKAL1, ALOXE3, ALYREF, AMD1, ANKH, ANKRD1, ANKRD13C, ANKRD46, ANKRD66, ANO2, ANXA2, ANXA5, AOC1, AP1B1, AP3S1, APBB1IP, APLP1, AREG, ARHGAP1, ARHGAP15, ARHGEF39, ARL4A, ARMC10, ARMC6, ARMH4, ARPC1B, ARPC2, ARPC5, ASNSD1, ASPHD1, ATL1, ATP13A4, ATP2B1, ATP6V1C1, ATPAF1, AZIN1, BACH1, BAIAP2L1, BAK1, BCCIP, BCL2A1, BDKRB2, BIRC3, BLOC1S6, BRIX1, BZW1, BZW2, C10orf90, C1orf21, C5orf22, CA12, CACNA1B, CACNG2, CAPG, CAPN14, CAPZA1, CBX3, CCKBR, CCL13, CCL20, CCL3, CCND2, CCNF, CCNJ, CCNYL1, CCR7, CCT2, CCT6A, CD300E, CD55, CD58, CD59, CD70, CDC20, CDC42EP3, CDC42SE1, CDCP1, CDH20, CDK14, CDK4, CDKN1A, CDO1, CDS2, CEACAM20, CEP20, CFAP263, CFL1, CFL2, CHMP4B, CHRM4, CHRNA6, CIBAR2, CIDEC, CKAP2L, CKB, CLCF1, CLDND1, CLEC5A, CLEC7A, CLIC2, CLIC4, CLIP4, CLMP, CLN5, CNOT6, COL8A1, COQ3, CORO1C, CSF1, CSF2RA, CTNNAL1, CTNNB1, CTPS1, CUL4A, CXCL16, CXCL8, CYB5R2, CYCS, CYFIP2, CYLD, CYP17A1, CYP1B1, CYP27B1, CYRIA, CYSLTR2, DAPP1, DCLK1, DCUN1D4, DDX21, DDX39A, DENND2C, DENR, DGKD, DGKG, DIMT1, DMP1, DNAJC15, DNAJC2, DOP1B, DOT1L, DPM1, DPYS, DRC10, DTWD1, DUSP11, DUSP18, DUSP6, E2F5, EAF1, EBNA1BP2, ECSCR, EFCAB10, EFCAB6, EIF2S1, EIF2S2, EIF3J, EIF4A1, EIF4E, ELOC, ELOF1, ELOVL1, ELOVL7, EMB, ENAH, ENOPH1, EREG, ERGIC1, ERLIN1, ERP27, ESYT2, ETFBKMT, EVA1C, EXOSC8, EXT1, EZR, F2R, FAM110A, FAM177A1, FAM20B, FAM220A, FANK1, FAP, FATE1, FBL, FGL2, FITM2, FLVCR2, FOSL1, FRMD4B, FSTL3, G3BP1, GALNT1, GALNT17, GAR1, GCH1, GDAP1L1, GFI1, GFRA1, GINM1, GINS4, GLUL, GMFG, GNAI3, GNGT2, GNL2, GPATCH4, GPN3, GPR161, GPR3, GPR55, GPRASP3, GPRC5A, GSPT1, GZMB, HAO1, HAPLN3, HAS2, HAVCR1, HBEGF, HCN1, HDAC3, HDGF, HFM1, HIVEP3, HJURP, HK2, HMGA1, HNRNPA1, HNRNPA3, HNRNPDL, HPCAL1, HPCAL4, HR, HRH2, HSPA4, IARS1, IARS2, IFRD1, IGSF1, IL15RA, IL17RA, IL19, IL1R2, IL1RN, IL23A, IL2RA, IL33R, IL36G, IL37, ILF2, ILK, INA, INHBA, INIP, INSIG2, IQGAP1, IRS2, ITGA2, ITGA5, ITGAE, ITGB1, ITPKC, ITPRIPL1, JPH1, KCNH1, KCNH4, KCTD10, KCTD3, KIF23, KITLG, KPNA3, KPNB1, KRT17, LAMC2, LAP3, LBH, LCLAT1, LGALS3, LIMA1, LIMK1, LIMS1, LIPT1, LMCD1, LMLN, LNPK, LRRC59, LRRC8B, LRRC8C, LSM5, LSM6, LSM7, LTB4R, LYAR, LYPLA1, LYZ, MAEL, MAGEB18, MAGOHB, MAL2, MALL, MAMLD1, MAP1B, MAPKAPK3, MAPRE1, MAT1A, MBIP, MCEMP1, MCFD2, MCM10, MED4, MELK, METAP2, METRNL, METTL1, MFHAS1, MFSD2A, MICAL2, MIX23, MKKS, MLLT11, MMP1, MMP12, MOV10L1, MPHOSPH6, MRAP, MRPL17, MRPS10, MSTO1, MSX2, MT-ND2, MTHFD1L, MYL12A, MYL9, MYLK, MYO1B, MYO1E, MYO3A, MYOF, NAA50, NDFIP2, NDP, NDRG1, NDUFAF2, NDUFAF4, NEDD9, NEK2, NETO2, NEURL3, NFKBIB, NGDN, NGEF, NIFK, NIP7, NIPAL2, NIPAL4, NKX2-5, NLE1, NLRP1, NOL6, NOL7, NOLC1, NOP2, NOP56, NOP58, NOPCHAP1, NPAS4, NRG1, NRIP3, NT5E, NTM, NUCKS1, NUCLEOLIN, NUP210, NWD1, NXPH3, ODC1, ORC2, ORC4, OTUD6B, P2RY12, P2RY13, P2RY2, PACRGL, PAK1IP1, PAPPA, PAQR5, PARD6B, PCDH17, PCLAF, PCSK2, PDCL3, PDE10A, PDE4B, PDE4D, PDGFA, PDLIM4, PDLIM5, PDPN, PDSS1, PELI2, PFKFB2, PFKFB3, PFKFB4, PGPEP1, PHC2, PHLDA1, PHYHIPL, PIGW, PIK3CB, PINX1, PIP, PITPNB, PITPNC1, PKIB, PLA2G7, PLAC1, PLAUR, PLBD1, PLEK, PLEK2, PLEKHA7, PLK1, PLXNC1, PMP22, POLR3D, PPID, PPIF, PPP1R1A, PRMT1, PROCR, PSMD12, PSMG1, PSTK, PTGES, PTGIS, PTK2B, PTPN12, PTPN22, PTPN5, PTPRN, PVR, PWP1, QRSL1, RALB, RAMAC, RANBP1, RANGRF, RAP1GAP2, RAP2A, RASGEF1A, RASGRP3, RASL10B, RBM8A, RDH10, RDH13, REEP1, RELL2, RHOD, RHOF, RIOK2, RIPK3, RND1, RNF34, RNF7, RNGTT, RPF2, RPL22L1, RPP40, RPS24, RRAGD, RRAS2, RRH, RRM2, RRP8, RYR1, S100A2, S100A6, SACS, SAMSN1, SANBR, SARNP, SATB2, SDC1, SDC4, SEC23B, SEC61G, SELP, SEMA3D, SERINC2, SERINC3, SERPINB10, SERPINB2, SERPINE1, SF3B6, SH2D5, SH3GL3, SH3PXD2B, SHANK1, SHISAL1, SHMT2, SIN3B, SLA, SLAMF6, SLAMF8, SLC16A12, SLC16A6, SLC1A1, SLC1A4, SLC20A1, SLC25A14, SLC25A19, SLC25A37, SLC25A46, SLC25A5, SLC26A2, SLC26A6, SLC2A1, SLC36A4, SLC39A14, SLC39A6, SLC39A8, SLC41A2, SLC44A3, SLC46A2, SLC4A10, SLC5A6, SLC7A1, SLC7A5, SLC8A3, SMAD7, SMARCE1, SMIM3, SMOX, SMTN, SNAP25, SNCAIP, SNRPA1, SNRPF, SNRPG, SNX10, SNX25, SNX30, SOD2, SOST, SPINK5, SPINT1, SPOP, SPRYD7, SRC, SRGN, SRSF3, SSB, STAC2, STIM1, STK17A, STK38, STK38L, STX4, SULF1, SUV39H2, SWAP70, SYAP1, SYNC, SYNCRIP, SYPL2, SYT16, SYT5, SYT6, SYTL2, TAF1B, TAFA4, TAGAP, TAGLN, TAPT1, TARS1, TATDN1, TAX1BP3, TBCC, TCF23, TEAD4, TET3, TF, TFAP2C, TGFBR1, TGM2, TGM3, THRB, TIAM2, TIGD1, TIGIT, TIMM17A, TIMM8A, TIMP3, TJP2, TKT, TLL1, TMA16, TMEM123, TMEM150C, TMEM156, TMEM183A, TMEM192, TMEM38A, TMOD1, TNC, TNFAIP6, TNFRSF12A, TNFRSF9, TNFSF9, TNIK, TOPAZ1, TPM1, TPM2, TPM4, TPRKB, TPST1, TRAPPC6B, TREM1, TREML2, TTC27, TTLL6, TTPAL, TUB, TUBA4A, TUBB, TUBB2B, TUBB3, TUBB4B, TWF1, TXN, TXNRD1, UAP1, UBE2A, UBE2D3, UBE2N, UBE2V2, UCHL5, UFM1, UMOD, UNC45B, UPB1, USO1, USP2, UTP23, VAV2, VBP1, VCL, VEPH1, VPS54, WARS1, WDR12, WDR3, WDR43, WDR46, WNT1, WNT2, WNT4, WNT7A, XPA, XPOT, XRN2, YOD1, YWHAH, YWHAQ, YWHAZ, ZBTB18, ZNF114, ZNF185, ZNF385B, ZPR1, ZWILCH
Column: 12864_2017_4084_MOESM4_ESM.xlsx-1_UPREGULATED-Unnamed_1
Caption: i.e., pairwise comparisons. Complete results are provided in Additional files 1, 2, 3 and **4**  List of DEG found in the contrast “luteolysis over antigestagen”. All genes detected with p < 0.01 passed the FDR < 0.1 selection (adjusted p-values). (XLSX 133 kb)

Genes (628): AASDHPPT, ABCF1, ABHD1, ABHD8, ABRACL, ABT1, ACER3, ACKR2, ACSL3, ACSL4, ACSL5, ACTA1, ACTR2, ADAMTS5, ADAMTS9, ADGRL4, AGFG1, AGO2, AGPAT5, AIDA, ALCAM, ALDOB, ALKAL1, ALOXE3, ALYREF, AMD1, ANKH, ANKRD1, ANKRD13C, ANKRD46, ANKRD66, ANO2, ANXA5, AOC1, AP1B1, AP3S1, APBB1IP, APLP1, AREG, ARHGAP15, ARHGEF39, ARL4A, ARMC10, ARMC6, ARMH4, ARPC1B, ARPC2, ARPC5, ASNSD1, ASPHD1, ATL1, ATP13A4, ATP2B1, ATP6V1C1, ATPAF1, AZIN1, BACH1, BAIAP2L1, BAK1, BCCIP, BCL2A1, BLOC1S6, BRIX1, BZW1, BZW2, C10orf90, C1orf21, C5orf22, CA12, CACNA1B, CACNG2, CAPG, CAPN14, CAPZA1, CBX3, CCKBR, CCL13, CCND2, CCNF, CCNJ, CCNYL1, CCR7, CCT2, CCT6A, CD300E, CD55, CD58, CD59, CD70, CDC20, CDC42EP3, CDCP1, CDK14, CDK4, CDO1, CDS2, CEACAM20, CEP20, CFAP263, CFL1, CFL2, CHMP4B, CHRM4, CIBAR2, CIDEC, CKAP2L, CLCF1, CLDND1, CLEC5A, CLEC7A, CLIC4, CLIP4, CLMP, CNOT6, COL8A1, CORO1C, CSF1, CSF2RA, CTNNAL1, CTPS1, CUL4A, CXCL16, CYB5R2, CYFIP2, CYLD, CYP17A1, CYP27B1, CYRIA, CYSLTR2, DAPP1, DCLK1, DCUN1D4, DDX21, DDX39A, DENND2C, DENR, DGKD, DGKG, DIMT1, DMP1, DNAJC15, DNAJC2, DOP1B, DOT1L, DPM1, DPYS, DRC10, DTWD1, DUSP11, DUSP18, DUSP6, E2F5, EAF1, EBNA1BP2, EFCAB10, EFCAB6, EIF2S1, EIF2S2, EIF3J, EIF4E, ELOC, ELOF1, ELOVL1, ELOVL7, EMB, ENAH, ENOPH1, EREG, ERGIC1, ERLIN1, ERP27, ESYT2, ETFBKMT, EVA1C, EXOSC8, EXT1, EZR, F2R, FAM110A, FAM177A1, FAM20B, FAM220A, FANK1, FAP, FATE1, FBL, FGL2, FITM2, FLVCR2, FOSL1, FRMD4B, FSTL3, G3BP1, GALNT1, GALNT17, GAR1, GCH1, GDAP1L1, GFRA1, GINM1, GINS4, GMFG, GNAI3, GNL2, GPATCH4, GPN3, GPR161, GPR3, GPR55, GPRASP3, GPRC5A, GSPT1, GZMB, HAO1, HAPLN3, HAS2, HBEGF, HCN1, HDAC3, HDGF, HFM1, HIVEP3, HJURP, HK2, HNRNPA1, HNRNPA3, HNRNPDL, HPCAL1, HPCAL4, HSPA4, IARS1, IARS2, IFRD1, IGSF1, IL15RA, IL17RA, IL19, IL1R2, IL23A, IL33R, IL36G, IL37, ILF2, ILK, INA, INHBA, INIP, INSIG2, IQGAP1, IRS2, ITGA2, ITGA5, ITGAE, ITGB1, ITPKC, ITPRIPL1, JPH1, KCNH1, KCNH4, KCTD10, KCTD3, KIF23, KPNA3, KPNB1, KRT17, LAP3, LBH, LCLAT1, LIMA1, LIMK1, LIMS1, LIPT1, LMCD1, LMLN, LNPK, LRRC59, LRRC8B, LRRC8C, LSM5, LSM6, LSM7, LTB4R, LYAR, LYPLA1, LYZ, MAEL, MAGEB18, MAGOHB, MAL2, MALL, MAMLD1, MAP1B, MAPKAPK3, MAT1A, MBIP, MCEMP1, MCFD2, MCM10, MED4, MELK, METAP2, METRNL, METTL1, MFHAS1, MFSD2A, MICAL2, MIX23, MKKS, MLLT11, MMP1, MOV10L1, MPHOSPH6, MRAP, MRPL17, MRPS10, MSTO1, MTHFD1L, MYL12A, MYL9, MYLK, MYO1B, MYO1E, MYO3A, MYOF, NAA50, NDFIP2, NDP, NDUFAF2, NDUFAF4, NEDD9, NEK2, NETO2, NEURL3, NFKBIB, NGDN, NGEF, NIFK, NIP7, NIPAL2, NIPAL4, NLE1, NLRP1, NOL6, NOL7, NOLC1, NOP2, NOP56, NOP58, NOPCHAP1, NPAS4, NRG1, NRIP3, NT5E, NTM, NUCKS1, NUCLEOLIN, NUP210, NWD1, NXPH3, ODC1, ORC2, ORC4, OTUD6B, P2RY12, P2RY13, PACRGL, PAK1IP1, PAPPA, PAQR5, PARD6B, PCDH17, PCLAF, PCSK2, PDCL3, PDE10A, PDE4B, PDE4D, PDLIM4, PDLIM5, PDSS1, PELI2, PFKFB2, PFKFB3, PFKFB4, PGPEP1, PHC2, PHLDA1, PHYHIPL, PIGW, PIK3CB, PINX1, PIP, PITPNB, PITPNC1, PKIB, PLA2G7, PLAC1, PLAUR, PLBD1, PLEK2, PLEKHA7, PLK1, PLXNC1, PMP22, POLR3D, PPID, PPIF, PPP1R1A, PRMT1, PROCR, PSMD12, PSMG1, PSTK, PTGIS, PTK2B, PTPN12, PTPN22, PTPN5, PTPRN, PVR, PWP1, RALB, RAMAC, RANBP1, RANGRF, RAP1GAP2, RAP2A, RASGEF1A, RASGRP3, RASL10B, RBM8A, RDH10, RDH13, REEP1, RELL2, RHOD, RHOF, RIOK2, RIPK3, RND1, RNF34, RNF7, RNGTT, RPF2, RPL22L1, RPP40, RRAGD, RRAS2, RRH, RRM2, RRP8, RYR1, S100A2, S100A6, SACS, SAMSN1, SANBR, SARNP, SATB2, SDC1, SDC4, SEC23B, SELP, SEMA3D, SERINC2, SERINC3, SERPINB10, SERPINB2, SF3B6, SH2D5, SH3GL3, SH3PXD2B, SHANK1, SHISAL1, SHMT2, SIN3B, SLA, SLAMF6, SLAMF8, SLC16A12, SLC16A6, SLC1A4, SLC20A1, SLC25A19, SLC25A37, SLC25A46, SLC25A5, SLC26A2, SLC26A6, SLC36A4, SLC39A14, SLC39A6, SLC39A8, SLC41A2, SLC44A3, SLC4A10, SLC5A6, SLC7A5, SLC8A3, SMAD7, SMARCE1, SMIM3, SMOX, SMTN, SNAP25, SNCAIP, SNRPA1, SNRPF, SNX10, SNX25, SNX30, SOD2, SOST, SPINT1, SPOP, SPRYD7, SRGN, SRSF3, SSB, STAC2, STIM1, STK17A, STK38, STX4, SUV39H2, SWAP70, SYAP1, SYNC, SYNCRIP, SYPL2, SYT16, SYT5, SYT6, SYTL2, TAF1B, TAFA4, TAGAP, TAGLN, TAPT1, TARS1, TATDN1, TAX1BP3, TBCC, TCF23, TEAD4, TET3, TFAP2C, TGFBR1, TGM2, TGM3, THRB, TIAM2, TIGD1, TIGIT, TIMM17A, TKT, TLL1, TMA16, TMEM123, TMEM150C, TMEM156, TMEM183A, TMEM192, TMEM38A, TMOD1, TNC, TNFAIP6, TNFRSF12A, TNFRSF9, TNFSF9, TNIK, TOPAZ1, TPM1, TPM2, TPM4, TPRKB, TPST1, TRAPPC6B, TREML2, TTC27, TTLL6, TTPAL, TUB, TUBA4A, TUBB, TUBB2B, TUBB3, TUBB4B, TWF1, TXN, UAP1, UBE2A, UBE2D3, UBE2V2, UCHL5, UFM1, UNC45B, UPB1, USO1, USP2, UTP23, VAV2, VBP1, VCL, VEPH1, VPS54, WARS1, WDR12, WDR3, WDR43, WDR46, WNT1, WNT2, WNT4, WNT7A, XPA, XPOT, XRN2, YOD1, YWHAH, YWHAQ, YWHAZ, ZBTB18, ZNF114, ZNF185, ZNF385B, ZPR1, ZWILCH
Column: 12864_2017_4084_MOESM4_ESM.xlsx-1_UPREGULATED-Unnamed_3

Genes (625): AAAS, ABCB9, ABCC3, ABCD1, ADAMTS7, ADAMTSL1, ADAMTSL2, ADAR, ADCY9, ADD1, ADGRG1, ADGRL2, ADPRS, AEBP1, AGAP3, AGBL3, AKAP4, ALAD, ALG12, ALG14, AMBRA1, AMOTL2, ANGPTL4, ANTXR2, APBA2, APLP2, ARAF, ARAP1, ARHGAP17, ARMC5, ARRDC3, ARSD, ASB5, ASMTL, ASPM, ASRGL1, ATG9A, ATN1, ATP13A2, ATP1B2, ATP2A3, ATP7B, B3GNT7, BBS2, BBS9, BCAM, BCAS1, BCHE, BCORL1, BGN, BIN1, BMPR1B, BRD2, BSG, BTBD6, C11orf91, C1GALT1, C1QB, C1QC, C1QTNF1, C1R, C1RL, C1orf115, C1orf116, C1orf122, C1orf198, C20orf96, C8A, CA8, CAB39L, CABIN1, CACNA1G, CACNB2, CALCOCO1, CAMK2G, CAPN1, CAPS, CARM1, CAVIN1, CBFA2T3, CBX4, CC2D1A, CCDC102B, CCDC110, CCDC141, CCDC149, CCDC8, CCDC97, CCL25, CCN5, CCNK, CD2, CD248, CD99, CDC42EP1, CDH13, CDH16, CDH2, CEBPB, CELSR2, CEND1, CERCAM, CES2, CFAP70, CHERP, CHKA, CHPF2, CHST14, CIMAP1B, CITED2, CLCN1, CLCN7, CLIP2, CLPTM1, CLSTN1, CLUH, CNNM3, CNTFR, CNTN2, CNTN5, COL1A1, COL8A2, COLEC11, COQ8A, CORO2B, COX6A2, CPT1A, CRB1, CREB3L1, CRTAP, CRTC2, CSRNP3, CSRP2, CTF1, CYB5D2, CYP2U1, CYTL1, DAB2, DAB2IP, DCHS2, DCTN1, DDIT4L, DDR1, DDX60, DEDD2, DEPP1, DERL3, DEXI, DGAT1, DHRS3, DISP3, DNAH5, DNAJB1, DNAJC22, DNASE1, DPH7, DPP7, DTX2, ECE1, ECM1, EEFSEC, EFNB1, EHD2, EHMT2, EIF2AK3, ELF3, ELL2, EMID1, EMILIN1, ENG, ENGASE, ENOX1, ENPP2, ENPP6, ENTREP3, EPB41L4A, EPHX3, EPN1, ERBB2, ESR1, EXD1, EXTL1, FADS2, FADS6, FAM110B, FAM120B, FAM13A, FAM193A, FAM3A, FAM53C, FASLG, FBLN2, FER1L6, FIZ1, FKRP, FLNB, FLT4, FMO5, FOS, FREM2, FSD1, FSHR, FYB1, FZD5, FZD8, GAA, GALNT10, GAMT, GAS1, GATA2, GCN1, GCNT7, GDI2, GFM2, GHDC, GK5, GLB1L, GLYAT, GNAS, GNG7, GOLM2, GPC1, GPIHBP1, GPR137, GPSM1, GPT, GPX3, GRN, GUCY1A2, GYS1, GZF1, GZMA, GZMK, H2BC18, HACD3, HDAC5, HEXIM1, HNF4A, HNMT, HOXB8, HPN, HSD11B2, HSF1, HSPG2, HYAL3, HYDIN, IER2, IFI44L, IFT122, IGDCC3, IGDCC4, IGFBPL1, IGSF8, IKBKG, IL16, INCENP, INPP1, INSL3, INSYN1, INTS15, INTS5, INTS9, IRF2BP1, IRF2BP2, IRF2BPL, IRF7, ISG15, ISLR, ITGAD, ITGB5, JADE2, JUN, JUND, KANK2, KANK4, KCNF1, KCP, KCTD6, KDM2A, KIAA1210, KIF5C, KIRREL1, KLHL22, KLHL36, KLHL38, LAMP1, LARP6, LARS2, LCN8, LDOC1, LGALS3BP, LIPC, LIPE, LRFN2, LRFN3, LRIG1, LRIG3, LRP5, LRRC46, LRRC4C, LRRK2, LSR, LTBP3, LTBP4, LTBR, MAGEF1, MAML3, MANBA, MAP1S, MAP2K5, MAP3K10, MAP6, MAPK15, MAPK7, MARK4, MBOAT7, MED15, MED25, MEGF6, MEPCE, MFSD12, MGAT4C, MIOX, MITF, MLIP, MME, MMP2, MMP9, MNT, MOB2, MOSPD2, MPP1, MRC2, MVB12B, MX1, MYC, MYH14, MYLIP, MYO6, MYRFL, NADSYN1, NBEAL1, NCDN, NCLN, NCSTN, NELFA, NFIL3, NINJ1, NOL4L, NPB, NPDC1, NPRL3, NUAK2, NUCB1, OASL, ODAD1, OGFR, OLFML2A, OS9, OSBPL10, OTUD5, P3H1, PABPC4, PACSIN2, PALM3, PAMR1, PAOX, PAQR3, PARG, PARP1, PBX3, PC, PCDH12, PCDH7, PCDHGC5, PCED1A, PCED1B, PCGF2, PCMTD2, PCSK1N, PCSK6, PDE9A, PDGFB, PDK2, PDLIM2, PELP1, PFKL, PFKM, PGAP1, PGAP6, PGM1, PHF8, PIAS2, PIAS4, PIGM, PIGQ, PIM2, PLA2G6, PLB1, PLBD2, PLD3, PLEKHH3, PLPP7, PLXNB2, PML, POFUT1, POMT2, POT1, POU6F1, PPBP, PPFIBP2, PPIP5K1, PPP1R10, PPP1R9B, PRELP, PRKAA2, PRKACA, PRKCSH, PRKD2, PRLR, PRMT2IP, PROSER2, PRPSAP1, PRR12, PRRC2A, PSAP, PSD2, PTGFRN, PTH1R, PTP4A3, PXN, PYGB, RAB11B, RAB30, RAB42, RAD21L1, RADX, RANGAP1, RAPGEF3, RARG, RASD2, RASEF, RBM10, RDH16, RETREG2, RIN2, RIN3, RIOX2, RIPOR2, RMDN2, RNASE4, RNF111, RNF215, ROBO4, RRBP1, RTP4, RUNX2, SACK1H, SALL2, SAMD1, SART1, SBK2, SCAF1, SCAND1, SCAP, SCCPDH, SCN2A, SCPEP1, SCUBE1, SDF4, SEMA3B, SEMA4C, SEMA6C, SERPINB5, SERPING1, SESN2, SESN3, SF1, SF3A1, SFRP1, SGCA, SGSH, SH3GL2, SHISA7, SHROOM3, SIDT1, SIK3, SIPA1L3, SKI, SKIC2, SLC11A2, SLC13A5, SLC22A17, SLC22A5, SLC22A6, SLC24A3, SLC25A23, SLC27A1, SLC29A2, SLC29A4, SLC2A10, SLC30A2, SLC35F6, SLC38A10, SLC38A7, SLC7A4, SLMAP, SLX4, SMAD2, SMO, SMPD4, SNPH, SNTB1, SNX33, SOX18, SP2, SPATA6L, SPHK2, SPINK2, SPOCK2, SPON1, SPTAN1, SREBF1, SSTR1, SULF2, SULT1C2, SUPT5H, TANGO2, TARS3, TBC1D10B, TBC1D17, TBC1D9B, TBL2, TBX19, TBX2, TCF25, TESK1, TESK2, TET1, TFE3, THBD, THBS3, TIMM29, TIMP2, TIPARP, TKFC, TLE4, TLR5, TM7SF2, TM9SF4, TMEM129, TMEM143, TMEM175, TMEM205, TMEM210, TMEM215, TMEM25, TMEM45A, TMEM61, TMEM63A, TMEM65, TMEM88, TMEM94, TNRC18, TNS3, TOB1, TOP3B, TP53INP1, TPBG, TRANK1, TRAPPC9, TRIM11, TRIM25, TRIM46, TRPC4, TSC22D4, TSPAN32, TSPYL4, TSTD1, TTC23, TTC32, TTC38, TTC8, TYW2, UBA1, UBE2E2, URGCP, USH1C, USP19, USP21, UST, VASN, VAT1L, VGLL4, VPS26B, WDFY2, WDFY4, WDR6, WDR86, WFIKKN2, WFS1, WNK2, WWP2, XAF1, XG, XK, YJU2B, YLPM1, YY1, ZBTB16, ZER1, ZFP64, ZFYVE28, ZNF358, ZNF385A, ZNF503, ZNF574, ZNF575, ZNF630, ZNF646, ZNF668, ZNF821, ZRANB3, ZSCAN26, ZSCAN31
Column: 12864_2017_4084_MOESM4_ESM.xlsx-2_DOWNREGULATED-Unnamed_1

Genes (579): AAAS, ABCB9, ABCD1, ADAMTS7, ADAMTSL1, ADAR, ADCY9, ADD1, ADGRG1, ADGRL2, ADPRS, AEBP1, AGAP3, AGBL3, AKAP4, ALAD, ALG12, ALG14, AMBRA1, AMOTL2, ANGPTL4, ANTXR2, APBA2, APLP2, ARAF, ARAP1, ARHGAP17, ARMC5, ARRDC3, ARSD, ASB5, ASMTL, ASRGL1, ATG9A, ATN1, ATP13A2, ATP1B2, ATP2A3, ATP7B, B3GNT7, BBS2, BBS9, BCAM, BCAS1, BCHE, BCORL1, BIN1, BMPR1B, BSG, BTBD6, C11orf91, C1GALT1, C1QB, C1QC, C1QTNF1, C1R, C1RL, C1orf115, C1orf116, C1orf122, C1orf198, C20orf96, C8A, CAB39L, CABIN1, CACNA1G, CACNB2, CALCOCO1, CAMK2G, CAPN1, CAPS, CARM1, CAVIN1, CBFA2T3, CBX4, CC2D1A, CCDC102B, CCDC110, CCDC141, CCDC149, CCDC8, CCDC97, CCNK, CD2, CD248, CD99, CDC42EP1, CDH13, CDH16, CEBPB, CELSR2, CEND1, CERCAM, CES2, CFAP70, CHERP, CHKA, CHPF2, CHST14, CIMAP1B, CITED2, CLCN7, CLIP2, CLPTM1, CLSTN1, CLUH, CNNM3, CNTN2, CNTN5, COL8A2, COLEC11, COQ8A, CORO2B, COX6A2, CPT1A, CRB1, CREB3L1, CRTAP, CRTC2, CSRNP3, CSRP2, CTF1, CYB5D2, CYP2U1, CYTL1, DAB2, DAB2IP, DCHS2, DCTN1, DDIT4L, DDR1, DDX60, DEDD2, DEPP1, DERL3, DEXI, DGAT1, DHRS3, DISP3, DNAH5, DNAJB1, DNAJC22, DPH7, DPP7, DTX2, ECE1, ECM1, EEFSEC, EFNB1, EHD2, EHMT2, EIF2AK3, ELF3, ELL2, EMID1, EMILIN1, ENG, ENGASE, ENOX1, ENPP2, ENPP6, ENTREP3, EPB41L4A, EPHX3, EPN1, ESR1, EXD1, EXTL1, FADS2, FADS6, FAM110B, FAM120B, FAM13A, FAM193A, FAM3A, FAM53C, FASLG, FBLN2, FER1L6, FIZ1, FKRP, FLNB, FLT4, FMO5, FOS, FREM2, FSD1, FSHR, FYB1, FZD5, FZD8, GAA, GALNT10, GAMT, GAS1, GATA2, GCN1, GCNT7, GFM2, GHDC, GK5, GLB1L, GLYAT, GNAS, GNG7, GOLM2, GPC1, GPIHBP1, GPR137, GPSM1, GPT, GRN, GUCY1A2, GYS1, GZF1, GZMA, GZMK, H2BC18, HACD3, HDAC5, HEXIM1, HNF4A, HNMT, HOXB8, HPN, HSD11B2, HSF1, HSPG2, HYAL3, HYDIN, IER2, IFI44L, IFT122, IGDCC3, IGDCC4, IGFBPL1, IGSF8, IKBKG, IL16, INCENP, INPP1, INSYN1, INTS15, INTS5, INTS9, IRF2BP1, IRF2BP2, IRF2BPL, IRF7, ISG15, ISLR, ITGB5, JADE2, JUN, JUND, KANK2, KANK4, KCNF1, KCP, KCTD6, KDM2A, KIAA1210, KIF5C, KIRREL1, KLHL22, KLHL36, KLHL38, LAMP1, LARP6, LARS2, LCN8, LDOC1, LGALS3BP, LRFN2, LRFN3, LRIG1, LRIG3, LRRC46, LRRC4C, LRRK2, LSR, LTBP4, LTBR, MAGEF1, MAML3, MANBA, MAP1S, MAP2K5, MAP3K10, MAP6, MAPK15, MAPK7, MARK4, MBOAT7, MED15, MED25, MEGF6, MEPCE, MFSD12, MGAT4C, MIOX, MLIP, MMP2, MNT, MOB2, MOSPD2, MRC2, MVB12B, MYH14, MYLIP, MYO6, MYRFL, NADSYN1, NBEAL1, NCDN, NCLN, NELFA, NFIL3, NINJ1, NOL4L, NPB, NPDC1, NPRL3, NUAK2, NUCB1, ODAD1, OGFR, OLFML2A, OS9, OSBPL10, OTUD5, P3H1, PABPC4, PACSIN2, PALM3, PAMR1, PAOX, PAQR3, PARG, PARP1, PBX3, PC, PCDH12, PCDH7, PCDHGC5, PCED1A, PCED1B, PCGF2, PCMTD2, PCSK1N, PCSK6, PDE9A, PDK2, PDLIM2, PELP1, PFKL, PGAP1, PGAP6, PGM1, PHF8, PIAS2, PIAS4, PIGM, PIGQ, PIM2, PLA2G6, PLB1, PLBD2, PLD3, PLEKHH3, PLPP7, PLXNB2, PML, POFUT1, POMT2, POT1, POU6F1, PPBP, PPFIBP2, PPIP5K1, PPP1R10, PPP1R9B, PRELP, PRKAA2, PRKCSH, PRKD2, PRLR, PRMT2IP, PROSER2, PRPSAP1, PRR12, PRRC2A, PSAP, PSD2, PTGFRN, PTP4A3, PXN, PYGB, RAB11B, RAB30, RAB42, RAD21L1, RADX, RANGAP1, RARG, RASD2, RASEF, RBM10, RDH16, RETREG2, RIN2, RIN3, RIOX2, RIPOR2, RMDN2, RNF111, RNF215, ROBO4, RRBP1, RTP4, SALL2, SAMD1, SART1, SBK2, SCAF1, SCAND1, SCAP, SCCPDH, SCPEP1, SCUBE1, SDF4, SEMA3B, SEMA4C, SEMA6C, SERPINB5, SERPING1, SESN2, SESN3, SF3A1, SFRP1, SGCA, SH3GL2, SHISA7, SHROOM3, SIDT1, SIK3, SIPA1L3, SKI, SKIC2, SLC11A2, SLC13A5, SLC22A17, SLC22A5, SLC22A6, SLC24A3, SLC25A23, SLC27A1, SLC29A2, SLC29A4, SLC2A10, SLC30A2, SLC35F6, SLC38A10, SLC38A7, SLC7A4, SLMAP, SLX4, SMAD2, SMO, SMPD4, SNPH, SNTB1, SNX33, SOX18, SP2, SPATA6L, SPHK2, SPINK2, SPOCK2, SPON1, SPTAN1, SREBF1, SULT1C2, SUPT5H, TANGO2, TARS3, TBC1D10B, TBC1D17, TBC1D9B, TBL2, TBX2, TCF25, TESK1, TESK2, TET1, TFE3, THBS3, TIMM29, TIMP2, TIPARP, TKFC, TLE4, TLR5, TM7SF2, TM9SF4, TMEM129, TMEM143, TMEM175, TMEM205, TMEM210, TMEM215, TMEM25, TMEM45A, TMEM61, TMEM63A, TMEM65, TMEM88, TMEM94, TNRC18, TNS3, TOB1, TOP3B, TP53INP1, TPBG, TRANK1, TRAPPC9, TRIM11, TRIM25, TRIM46, TRPC4, TSC22D4, TSPAN32, TSPYL4, TSTD1, TTC23, TTC32, TTC38, TYW2, UBA1, UBE2E2, URGCP, USH1C, USP19, USP21, UST, VASN, VAT1L, VGLL4, VPS26B, WDFY2, WDFY4, WDR6, WDR86, WFIKKN2, WFS1, WNK2, WWP2, XAF1, XG, XK, YJU2B, YLPM1, YY1, ZBTB16, ZER1, ZFP64, ZFYVE28, ZNF358, ZNF385A, ZNF503, ZNF574, ZNF575, ZNF630, ZNF646, ZNF668, ZNF821, ZRANB3, ZSCAN26, ZSCAN31
Column: 12864_2017_4084_MOESM4_ESM.xlsx-2_DOWNREGULATED-Unnamed_3

Paper: PMC5618722 (part 3 of 5)
